Paper: PMC6180132
Gene lists read by software from the paper's tables and supplementary files (Rummagene). Names were converted to human gene symbols, whatever the organism studied; row order is not kept.

Column: 41467_2018_6706_MOESM6_ESM.xlsx-Sheet1-Gene_ID
Caption: pathways driven by CD46 co-stimulation in CTLs, we compared the gene expression profile of CD**3**  Supplementary Data 3
Genes (57): ARHGEF3 KLF2 MFGE8 STK38 FBRS GZMA ACACB SERPINE2 P2RY8 IL11RA CDC25B MYB MX1 PLA2G4B SPOCK2 DDX21 NFKBIE ATP8B2 RALA BATF3 GPT2 AAGAB UBAC2 PPA1 RNF144A CCDC39 FASN RPS21 CALR RBL2 SRM CYTH1 TPM2 SENP7 SFXN1 MKRN1 GNG8 FABP5 PUS7 SLC7A5 AKTIP RASGRP2 S1PR1 RASA3 WARS1 SAMD9 ADD3 IL7R DESI1 KDM7A MYBBP1A SUN2 TNF NDRG1 EIF5A TXN STX16

Column: 41467_2018_6706_MOESM4_ESM.xlsx-Healthy_donor-Gene_symbol
Caption: or less upon CD3 + CD46 activation in CTLs from healthy donors compared to **1**  Supplementary Data 1
Genes (1836): TCEA3 TMEM97 EGR2 PARP4 CDK4 PRDX1 GPATCH4 SIAH2 SLC25A19 DUSP5 TIPIN MRPL15 SLAMF1 ATP7A APRT PLB1 ILDR2 AKAP6 TSR1 PSME2 BIK CRIM1 INSR GDF10 PRRX2 GRAMD4 SLC12A6 MAP2K3 LIX1 HSD17B11 CC2D2B AEN IL27RA NEFH LDLR FARSB FEZ1 ATP6V1G2 CARS1 TLE3 PPARGC1B PUS3 FBP1 ESPN PFKP YARS1 IPO4 ARMC6 TMEM63B MMP28 TMEM269 XPOT HPGD NAMPT SRRT GPR61 NTRK1 PUS1 DGKH DIXDC1 SLAMF6 TRAF1 TRAFD1 ALG10 ECE2 TNFSF12 IRF8 POLR1A LTK MEI1 OSBPL3 GAPDH PODXL DGAT2 SNRPD1 DHRS11 ZNF584 C1GALT1C1 LOC102724159 TIMM50 SLC7A5 WDR77 TMEM88 GBP1 HAGHL GFOD1 ACOT2 MPZL2 NIP7 FBXL16 IFT56 SLC25A24 CCR9 PLXDC1 ZBTB46 ELAPOR2 NEK8 TRIM9 PATJ SGSM1 PTPN4 SCO2 LETM1 LTBP4 KIT HLA-DMB SLC9B1 EPOP DDX21 EFNA1 ALDH2 FAM241A C1orf54 IL13 TMED3 SYTL2 MPP7 PCBP3 TAFA1 C1orf216 TAP1 SACK1F TLR5 SPTBN4 PDCD11 EMG1 FYB1 ABCF1 CALM2 RALA GPR137B RNF212 CXCR4 NEXN LYZ AGER ANKRD26 HOMER1 GFI1 FOSL1 POP1 UTP14A ANKRD13B DSC1 AJAP1 CGREF1 CSF1 NME8 MAT2A SLC35A2 POLR2L HASPIN IGSF22 GBP6 HMGA1 MYOM1 POLR1G C12orf75 FANCI NOC4L JAKMIP1 PPP1R15A IL10 FCRL6 MIF PDCD1 PECAM1 PDCD2 LARP4 SERPINF1 C17orf107 ITPA TMEM45B DKC1 FASLG OXNAD1 GLRX3 SERPINE1 IDO1 GPSM3 IL3 PSME3 APH1B ADD3 KIZ SESN2 USP6NL GP5 TBL1X RPS6KA2 NOB1 GNG4 SOCS1 NOP9 E2F4 CETP FAM8A1 PARPBP EPS8 GPR160 EML6 CYCS ATAD3A CD48 CELA1 NFKBID KRT73 PRELID1 POU2F2 GCHFR YBX3 LAYN RAD54B SPRY1 GPR19 SIGIRR IFNG CD300E TNFRSF18 CAPS2 CLEC2D PGCKA1 WARS1 CDH24 PFAS MICOS13 PXYLP1 MEST IL2RG NPW SEPTIN5 TBL3 NOPCHAP1 GPSM1 UTP20 C1QBP SIAE BNIP3L PRCD GRHL1 BCAS3 ASPHD2 CCL4L2 TNFRSF13C CBX4 PLAU SYNCRIP PPA1 LRRC37B ZCCHC18 TSPAN15 BCL2L14 EFHC1 SLC35F2 RGCC EIF4A3 PARP15 SCARF2 SCFD2 STAT1 AASS TMEM154 SLC25A33 PEMT HYOU1 ALKBH2 P4HA2 NDUFAF2 DYRK3 CFAP44 TRMT6 IL1R1 SPEF2 ZNF267 EPCAM LIMS2 GBP2 JAKMIP2 ZFP14 TKTL1 CCR6 DPH2 KHDC1 ESPL1 GALNT3 RPL22L1 KTI12 NRP2 GSTM2 KLRC4 CDK5R1 HMBS BCL2A1 PIP4P2 TTC28 GLRX PIWIL4 JAML GFUS IL4R IMP4 AMY2B SLC35E3 KLF10 SEMA7A RGS17 MATK EPHA4 TNFSF9 ELK3 SERTAD1 ARHGAP12 PABPC1L GCSAML RAN IL1RAP KSR1 PCYOX1 F3 NCR3LG1 CTNNA1 CALR GPRASP1 COA7 PDAP1 CRTAM HDC RANBP1 HOXB3 FLVCR2 GLB1L2 POLR2E ELAVL1 S100A6 RIOX2 LRRC59 PDIA6 TMEM91 DHODH HSPA2 SF3B3 ZBED2 SMAD7 RASSF4 MORN3 KDM7A CCT3 FCGR3B TLE2 LRP2BP TCF7L1 SAT2 SNRPE AGBL2 ADAMTS17 SAYSD1 ALG1 BBS9 LEPR PARK7 RPP25 PRMT6 HNRNPAB CHID1 TNFRSF12A LIME1 IRF4 NOMO1 CSGALNACT1 PNPO CLUH ZBED11 GSDMB KLHL3 ADARB1 GZMK GBP5 ERP27 PTPN22 TRIM2 TRAF3 RBFA TAGLN3 NKX3-1 NABP1 FBXO6 TC2N AHCY CIMAP2 QSER1 PUM3 ZNF101 WDR86 PTRH2 TCAF1 XPO5 NUP188 ZNF683 IARS1 NR1D2 AARS1 SAMD12 MFSD2A WDR3 RBM24 CCND2 ANP32B EPSTI1 DNPEP MRPS16 OVGP1 MYC MANBA PPAT NUCLEOLIN SNED1 NT5DC2 HIVEP3 SPATA6 RHOU SHF TNFRSF10D PLAC9 SOCS3 TOMM22 TMEM14A ACTN1 PHB2 LGALS3BP P4HB THOP1 UCK2 CD69 ITGB7 NMT2 CAMKK2 PHPT1 ZC3H12A ZNF263 ZCCHC12 CPQ UMODL1 TESC DUSP23 SYNE1 TMEM64 IRS2 XRCC2 EXOSC5 QTRT1 DUSP4 CEBPE NAA16 PIM3 NAT10 PAICS PHLDA1 NLRC3 RORC DCAF13 IRF1 GDPD3 EIF5A SLC6A9 DYNLT2B CXCL11 ESAM SYTL1 NUDT10 SHQ1 S1PR2 HIC1 RTN4R RAB33A ADTRP PRKCA CTNND1 RUVBL1 ERFE CLYBL PLCD1 SLC1A5 PEX10 PTPN12 ALDH18A1 RBM43 PAK1IP1 BICDL1 EXOSC3 TGM5 TPK1 TRNT1 RNH1 DUS1L DUS3L ZNRD2 ANGPTL6 RASA3 NDFIP2 VCAN GAR1 SPRYD4 PDLIM1 SCN1B NEMP1 TMA16 SNUPN PDIA4 RNF149 RRAD PCK2 MRPL24 SHISA8 RBFOX2 APOBEC2 PYGM CCDC171 NAB1 HSPA5 NECTIN1 RELB GSDME TSLIG3C PRSS21 GADD45G STX11 PPAN GNL3 TSTD3P TMEM201 ITPRIPL2 EIF4G1 IRF9 IL23R PTGER4 TSLIG3A KRT72 PLAG1 SLC16A1 NPAS2 PRDM8 FRY CLEC5A CYP27B1 TXNRD1 STRIP2 SEMA4A ASB14 ABCB6 NBEA FABP5 PUS7 GNL3L COA4 BIN2 IL2 ZNF699 PDIA5 EYS SCARB1 DPYD NFATC1 ZBP1 PPM1G APBB1 RAPH1 MAP4K2 PEX5 CXCL9 CALHM6 SNRPB ORMDL2 ASPRV1 SEC61A1 CPNE2 QPCT ENO1 TMEM140 P2RX7 BAIAP2 MTFP1 C2CD4A THOC6 SLC7A1 EMB PLXNA1 CDHR3 ALYREF EXD3 ARMCX4 PLXND1 WDR4 MYB ZBTB38 MLST8 RNF32 COPRS MAP3K6 CD248 TAGAP HPRT1 ETS2 APAF1 AIMP2 KLHDC1 M6PR EIF3B LRRC8B GJB2 SLC38A5 KLKB1 EARS2 PUF60 IL17A APOBEC3B STEAP4 SOX12 THEM5 TRAM2 KCNH4 CLDN1 MPDU1 ABCA5 ANKEF1 ESR1 STXBP1 MCCC2 LAMA2 CASTOR1 SCML2 OCM NHP2 TMEM208 SMARCA2 CD82 PNO1 GPI WDR43 CXCR2 CD38 TENM1 FBXO32 HSPE1 UBXN8 MTHFD2 RCC1 DDX56 RASGRP2 IL17F CD27 DPF3 TRUB2 ACOT7 CBLB KLF3 WDR5 CRIP1 FMO5 PYROXD2 STAT5A SCML1 TOMM34 LONP1 FAM228B PHGDH PID1 AKAP1 TWNK FCGRT CA6 FTSJ3 GINS3 METTL24 CACNA1I CLCN5 TIMM44 H1-10 SRM FAM227B QDPR NOP10 ABO SLC25A39 NKD1 TMEM121 CRLS1 EXOSC2 CCDC112 P2RX5 TYMP ADAMTS10 ADISSP PFDN6 ZNF485 BYSL IL7R ZNF763 MAPKAPK3 MRPS17 PPIF ELAPOR1 VWDE TBC1D8 TPM2 PGGHG SLC43A3 CCND1 CUBN CAPN5 COL1A1 TTN DDX41 E2F6 PES1 VXN PRTFDC1 ST3GAL5 CD36 MAP2K6 TNFSF8 SPRED2 GALNT12 HSBP1L1 MAMLD1 HSP90AB1 SDK2 RGS3 YIPF2 ABCA1 POLR1B GTF2I DHCR24 SIPA1L2 NUDCD1 ANKRD33B RGS16 IL4I1 NDUFAF8 UTP11 SLC25A23 TANC2 GNG7 CYSLTR1 SIAH3 KLHL32 TXK GFPT2 RILPL2 SLC35D4 LMNA MCM2 DPP3 STAT6 RWDD2A ZNRF3 CABP4 IKZF4 CST3 SLCO4A1 SLC17A3 NMB GNL2 CARF SMIM35 NUDT8 KCNK5 SULT1B1 STX1A CHD2 GPR171 RASGEF1B AHNAK FCAR SLC5A6 NPTX2 FAM89A GLS HSD17B13 IL22 FBXO15 B9D1 HECW2 LASP1NB NCLN C9orf72 ITGA6 EIF3I CKS2 SNX8 TSPAN32 KDM6B SIT1 SLC6A16 USP35 RPN1 OAS3 NOLC1 ZNF69 MEAK7 SLC29A1 TARS1 PLA2G7 TIAM1 SGTB NLRP1 ZNF792 LRFN2 TNIP2 ALCAM THEMIS2 PDE6G TMCC3 CDK2AP1 TRAP1 FAM153A KIF19 BOP1 LRP8 ACAP1 TMPPE SUOX SDC4 NFIX CCDC7 SLC35G2 BSPRY RAD51B TSSK6 DTX3L ARHGEF7 FUOM UBR3 VSIR IMPG2 IL1B TUBA1B MANF ZNF519 NET1 NUDT11 COL6A1 ADRM1 CCL8 KCNQ1 CLK1 G3BP1 EIF2S1 GZMB POU2AF1 CRYL1 VDR OLR1 PPIL1 GPA33 HSD17B12 CCDC88A DDX39A ANO8 CD7 SORL1 FBL YBX1 BCAS4 FAM174C UTP4 SIRPG PARP9 CMTM8 DRC2 BBS2 WNT7A PROCR PDGFA TGFBI MRPL28 AOAH HMGN3 HID1 TSC22D3 EMC1 HSD17B10 PRDX4 CD320 TMEM107 KLF12 DBP GSTM4 SECTM1 RRS1 ORC1 NFIA SREBF2 IFI44L AGPAT5 YIF1A REL CD84 WDR25 HERC3 NOG METTL1 CDKN1A SSRP1 IL21R MAPRE2 LRWD1 PSMA5 HMOX1 LPL C16orf46 TMEM70 CNPY4 EIF2B3 TUBG1 CPEB2 CUL4B CHSY1 MBD3 FBLN7 CCT5 TIMM13 MAN1A1 SRFBP1 NR4A2 PEAK1 TIMM10 WNT10B MAP1A FUNDC2 ZFP36L1 CTNNAL1 PLAGL2 METTL13 DIP2C TCOF1 ACOD1 TXNDC5 VDAC1 CERKL ANKRD36B C2CD2 EXOSC4 BTBD8 SLC35E4 NOC3L PRKG2 SYNJ2 ADGRE5 FASTKD4 RFLNB RPL36A MAP1LC3A TXNDC16 PALD1 C16orf86 CSF2 NR4A3 AAK1 DTD2 SDF2L1 EEF1E1 SLA TTC16 CDKN2D ABCA3 YPEL2 MRPL12 SND1 CST6 BEND3 MGAT4A DESI1 SUV39H2 FSBP NAB2 TUBA1C GUCD1 CLMB CHRNA6 ATM VARS1 TRAF4 KLC2 ANKRD9 HSPBP1 EGR3 TFAP2E PIGT TOMM40 PSMD3 MT1F AIRIM MCTS1 CCT7 AK5 MATCAP2 NOP58 RAB26 TNIP3 NFE2L3 CCDC71L SHISAL2A C20orf96 THRA CD72 PECR ATAD3B NHS ATF3 ADAM22 RCN1 RDH10 URB1 PDCD2L PSIP1 SLC40A1 SMYD5 CROT FTSJ1 IL15RA CTLA4 SRPRB PRAM1 FKBP1A ETV7 NUF2 TRIP13 SLC25A5 VLDLR GIT1 SZRD1 DIP2A RNF125 S100A4 PHEX POLD2 SLAMF8 VEGFA IL12RB2 MRPS2 AGPAT3 TBX21 NOM1 LYRM4 PASK FAM149A AFAP1L2 TNFRSF9 ZNF467 IL11RA SFRP5 SLX9 SLC39A14 OPA3 FJX1 PSMC4 SBK1 IFI35 INPP4B SFXN4 TOB1 SMAD1 EPAS1 PIGW ABHD17A C1R TSACC COL6A3 MAP3K7CL MBOAT4 NHSL3 MSL1 CCDC124 SPG21 PIPOX H2AX EPB41 HEMGN UBE2G2 PODXL2 EXPH5 H2BC5 OGFRL1 PINX1 CLPB CXCL10 DRAM2 TRIB3 PGPEP1 THBS4 B3GNT5 TLR1 SLC19A1 PDZD4 PYCR1 CORO1B CD109 C1S TMIGD2 MRPL3 EIF6 DDB1 AGMAT CCDC86 YPEL3 AIM2 ARMC10 CEP15 MSN ERRFI1 MSTO1 CIART ADO GNPDA1 CPXM1 RECK PPP5C POLR3D SLC3A2 TCAP GPRIN1 EXOC2 BCL2L1 PHB1 BMERB1 PLD1 PARVB RUVBL2 HVCN1 ALDOA AKTIP SF3B4 RGS18 PRMT1 AHSA1 CCL4 KPNA2 RPF2 ABCE1 GTF2H2 GART TMC8 GIPC3 HKDC1 TMEM185B CDK2AP2 CCDC102B TRMT1 SPDYE3 NCF2 RPUSD4 SLC67A1 CDC14B NFKB2 PLEKHH2 LDAF1 ACACB SETD6 CYB561D2 ARMH1 AKAP7 RGL1 ULBP1 TGIF2 NDRG2 GMDS ATL1 ARHGEF11 KIF11 ACOT4 TTLL12 ARHGAP15 PHF6 ATIC TOP1MT TFRC PADI4 IL2RA LAMP3 VNN2 ERBB3 CCDC62 REEP2 LRRN3 PLEKHA2 IGSF9B NR3C2 C11orf21 ZNF165 CLPTM1L FBLN2 PDE3B SMKR1 FCN1 C8orf33 THBS1 RBL2 CA5B FBXL17 ADCK1 SSBP2 ODC1 GAB3 TNFRSF4 BIN1 NSDHL PSAT1 TRIP6 MRTO4 ID3 SLC9B2 HECTD2 GOT1 LIF PALS1 TPI1 PGAM1 ZBTB32 KCNG3 CORO6 OPRL1 MISP3 SERBP1 CFAP70 EPB41L3 C12orf42 YRDC PCMTD2 SNX29 GDPD1 SDF4 CENPM PAK1 NUTF2 HSPH1 LMF1 GMPPB TNFAIP8 FOS AEBP1 MLEC RRP15 DPEP2 RASSF3 S100A8 H2AC11 PNPT1 WDR36 NF1 BACH2 SLC2A4RG WDR1 ZMAT1 CHI3L2 SERPINE2 OSTC NRCAM NME2 DHX37 MYO1B TBC1D19 AXIN2 PCCA PKD2L2 SERPINB1 TAPBPL XIRP1 RBM19 PLD6 STAT3 LAS1L BCL11B AIF1 TKT MEGF6 SLC11A1 TRIM5 SLC9A9 EVI2A VWCE CENPK QSOX2 CD226 C3 PRKN KIAA1671 C5AR1 RARA S100A9 ACVR1 PAM LAPTM4B SLC14A1 MAP3K1 MFGE8 CARD19 PLS3 FMN1 ZNF704 ERCC1 ZMYND8 GCNT1 FDXACB1 BEX3 EPHX1 FSIP2 SDC2 TUSC2 DST CTPS2 CELSR3 HSPD1 OTUD4 SPIN4 TASL CLN6 RPE DCUN1D5 NLE1 SMTN BTG2 C2orf15 CARMIL1 AGO4 DDX10 AVEN PLAGL1 ADSL DERL3 REM2 RNF166 APOBEC3C NEK6 WDR12 UMPS TNFRSF1B EMP1 MAFB LARS1 ATOSA LINGO3 NETO2 LMNTD2 RRP7A PHLDB1 FARSA NHSL2 MAP6D1 CR1 RBBP8 LDLRAP1 TLCD1 ZSWIM5 SPMIP8 POLR1C MARS2 XCL2 DNLZ ARHGAP31 DOT1L CCT4 LDAH NPHP1 ATXN7L1 ANKRD22 DYRK2 URB2 SPHK1 CRYBG2 HAPLN3 NCAPH ODAD4 IQSEC1 TBKBP1 DNMT3A FCRLB ADHFE1 DDOST PRMT5 ALG3 SPTLC3 NOP56 DNAJB11 TMED9 WDR46 TNFSF13B SCD LARP1 TNF MACROH2A2 ERMP1 RRP9 CTU2 FAM13A AKR1A1 MPV17L2 POLDIP2 TRPC1 PDF KIF7 ICAM1 AGAP1 OCIAD2 HLA-DPB1 MECR TNS3 MXRA8 HNRNPF ICOS DUSP2 ALDH7A1 EFCAB13 EGR1 TP53 MRPS12 ATG101 WDR18 TRAF2 SORD YDJC AZIN2 NOP16 NCS1 SLFN14 SAXO4 UQCC5 GRWD1 NBPF3 NLN GNG8 CTSK FPR3 MRPS7 VIPR1 TET1 PATL2 BCL2 TBXA2R AFTPH RCC2 LYSMD2 NRBP2 UBE2S TNFRSF21 NME1 RNF152 FGFBP2 HRH2 TUBB4B ACADSB DPM2 NUP62 CLNS1A STMN3 ZNF714 NFKB1 SYNGR2 TNPO2 SPATA6L ZBTB20 PWWP2B GAPT SLC16A10 LST1 PRPF19 MLLT11 AHR MYO16 CASP6 DISC1 PMM2 SHMT2 ATP1B3 HSD11B2 RRP1 CEP128 TBC1D10C SHC4 RMI2 GPT2 CD6 BATF3 HYKK SMIM12 SAE1 CRELD2 MRPL4 CAPRIN2 NDNF ATF5 NIPAL1 FASN CCL3L1 SPECC1 ZP3 GRK3 ZNHIT2 ANKRD36C HK2 PSMB2 ASNS PPP2R2B CD46 CNKSR1 GTPBP4 CENPV TNFSF14 MYBBP1A SLC27A2 RCL1 ZNF441 MTERF2 HM13 NFKBIE STKLD1 DPY19L4 PKM CAD CCL28 SERINC5 FOXJ1 SENP3 TRMT61A YWHAQ CR2 TEX29 BMF SLC25A53 PRMT2 DPEP3 MTUS2 TTC27 CORO2A NEK11 FOSB RGL4 EGR4 ZDHHC16 CHRAC1 GEMIN4 NR4A1 GPX4 ZFYVE28 CSRNP1 SGK1 ABCA10 PROK2 RRP12 ANO10 ASTN2 SFXN2 IFRD2 GOLGA7B BBOF1 DENND6A NEURL1 ZDHHC11B CCDC9 TRO PKIA ZC3H6 EVI5 HSPA8 CD14 CTPS1 SPTBN1 GCK TRERF1 CHAC2 TRIB1 TCAF2 ZDHHC9 VSIG1 TTL SNX9 P3H3 SPPL2A OAF PBX3 NUP88 BATF AGO2 TNNT3 RNF175 RBM12 GBP4 TIMM8A SALL2 C2CD4D CD160 TRIM69 CLIC4 IFI27L1 PRR22 CATSPERB EPPK1 C3orf52 BANF1 DHRS4L2 ABCF2 DHX33 ZNF439 PEA15 FAM229A PPRC1 TLE5 CCNI2 TNFSF11 SYNGR3 C1orf162 SH3D19 TMEM204 MVB12B XCL1 GTF2IRD2B SPINT1 C1orf56 JARID2 ADORA2B CYC1 NPEPL1 CCT6A SQLE ABCC2 CYP27A1 GEMIN5 KRT2 SLC39A4 PRX C1QTNF3 TMEM126B BCL2L11 ODF2L IMPDH2 TXNIP GADD45A IER3 TMEM217 SMOX TCP11L2 ACTG1 FCRL3 SNAI3 SEH1L PIK3R1 F5 SCARB2 PTPN6 EIF3C KLHDC9 PRPS2 UBE2F ANTXR2 AK2 SLAMF7 ZNF449 NEBL CHKA PRXL2B ZDHHC14 PHKA1 TMEM147 IGFBP3 ADGRA3 ZC3H12D SPEG CD163 CDS1 GAL3ST4 PER2 ERAL1 KLF2 SGPP2 CSTF2T EFHC2 PTK7 ABCD2 SYTL3 NEO1 TBC1D5 EBNA1BP2 CCL3 ZNF132 SAMD4A CSF2RB WDR74 BCAT1 LAIR1 APBA2 NPM1 TSEN15 TRAF3IP3 LRRC25 GABBR1 ASB2 DENND10 ACTB PTPN14 CITED4 IQSEC3 C1RL CCT2 MRPL23 DACT3 EDAR TMEM117 ZNF749 AK6 HGD SUSD1 STIP1 CD28 TNFAIP6 RPP40 SRGN DCTPP1 RPH3AL PTGIR MPZL3 CMKLR1 NLGN3 SMPD2 APP TFB2M CRLF3 TMEM169 COL5A1 CBX6 HIP1 ISOC2 PAPSS2 PTPN7 MBD5 DNAJB5 DDX49 DLK2 CPSF4 HCAR2 RAP1GAP2 ESRRA NARS1 NSG1 POLR3H BDH2 CD274 TDRD9 GEMIN8 AK4 PCSK4 UNC5CL STK38 STING1 HDAC7 HPDL NDST1 NOC2L SUSD3 PTPRO PARD6G BOLA3 ACKR3 HPCAL4 RASL10B NPM3 NOL6 IL1RN DDX54 PIM2 ANKRA2 SCAMP3 ZMIZ1 TCEAL9 BZW2 NOP14 CLMP CMSS1 UQCRC1 DNAJC11 HSD11B1L KAZN INHBA C22orf15 B4GALT2 SPRY2 GNB5 SYNE3 CCDC146 CTSF GLIS3 CTTN SLC41A2 SPRY4 GPR27 ZNF30 MCAT MYDGF PHYHD1 B4GALT7 HSPA4 GLDC ZNF239 ARC CFH NT5E CD83 CDCA7 FKBP4 SENP7 CCR7 GPRASP2 EIF2S2 ANKLE1 TUFM CD200 SOWAHD SH2D2A CCL20 SURF4 S100B ATP6V0A2 UTP6 TTLL1 CARS2 UBE2L6 GEM NDUFAF3 SEMA4C RANGAP1 PELI1 PCOLCE TSPAN5 CHAC1 RCAN2 MTHFD1L SEPTIN4 SMS

Column: 41467_2018_6706_MOESM4_ESM.xlsx-CD46-def_pt-Gene_symbol
Caption: or less upon CD3 + CD46 activation in CTLs from healthy donors compared to **1**  Supplementary Data 1
Genes (127): PARP9 C3orf52 PYCR1 SAMD4A TRIB1 FBLN2 CCL20 CXCL9 TNFSF14 GNG8 GBP5 XCL2 CD160 CD248 TNFRSF9 CXCL11 CSF2 EGR1 FASLG RAP1GAP2 CD109 SEMA7A CD36 IFNG IL2RA CCL2 LAYN GNG4 FCN1 NAB2 CHRNA6 GBP1 SECTM1 EFNA1 SPTLC3 ANKRD22 LY86 EPSTI1 CD200 SDK2 CCL3 C5AR1 PHLDB1 SDC4 DACT3 CCL3L1 CCL4 SERPINE2 ZNF683 IL23R CCL4L2 IL1RN VCAM1 SIAH3 TASL XIRP1 TNFAIP6 PLAU CRTAM GEM MTHFD2 MPZL2 LRRC25 SPP1 IRF4 GZMB EGR2 SLC27A2 TNFSF9 VCAN NME1 EGR3 ACOD1 NAMPT LAMP3 BATF3 STAT1 FOSL1 SLC6A9 BCL9L SEPTIN5 CD69 GBP4 ETV7 IDO1 PLSCR1 CCL8 CD274 IL2 ZCCHC12 F5 CXCL10 WNT7A PSAT1 MYB DBP HECTD2 IFI44L EPOP SGK1 LAMA2 BCL2A1 EGR4 NR4A1 OAS1 OAS3 CST6 IL3 GBP6 SAMD9L IL1B NDFIP2 RRAD CHAC1 PHLDA1 GBP2 KCNQ1 NR4A3 TNF PTGIR SLC41A2 BCL2L14 CLIC4 GAL3ST4 METTL1 ARC XCL1
